Paper: PMC12107780
Gene lists read by software from the paper's tables and supplementary files (Rummagene). Names were converted to human gene symbols, whatever the organism studied; row order is not kept.

Column: 10020_2025_1262_MOESM1_ESM.docx-2-Gene
Genes (14): KCNJ10 MYO1A TJP2 S1PR2 SERPINF1 FGFR1 P2RX2 OPA1 OPA3 MITF TSHZ1 COL1A1 MYO1C IFNLR1
